Paper: PMC11836331
Gene lists read by software from the paper's tables and supplementary files (Rummagene). Names were converted to human gene symbols, whatever the organism studied; row order is not kept.

Column: 42003_2025_7658_MOESM4_ESM.xlsx-UD_iPSC_vs_UD_ESC-Symbol
Genes (45): IL1B, TGFBR2, PSG6, COL15A1, DAB2, CTBS, IKBIP, L3HYPDH, GLS, TCERG1L, EVA1A, RNF5, LHFPL6, ARMCX3, MGLL, TNFRSF11B, GALNT10, IFIT2, PLEKHG6, SYNC, FBXO32, PENK, NBL1, SRGN, OXTR, AMT, CDKN2A, ZNF16, SCN4A, RAC3, CD163L1, TNFRSF14, PEG3, JOSD2, ZNF22, DPP4, CDKN1A, HSPB6, PNMA3, MNS1, EFEMP1, TSHZ1, HSPB3, KCNJ8, WNT2

Column: 42003_2025_7658_MOESM4_ESM.xlsx-FD_PSCs_vs_UD_PSCs-Symbol
Genes (253): NECTIN3, AHNAK, TP53I3, ZNF662, HMX2, IL32, GCK, GPR162, NAALADL1, SLC4A7, PLA2G4C, CALML4, MYC, TNFAIP6, VAT1L, HAPLN1, TNFRSF19, TXNIP, EPB41L5, CTSF, CXCL16, TFPI, CSTF3, ZDHHC19, FCN3, LGALS7, ACSM3, RBPJ, VSNL1, PLD6, MEIS2, ZNF483, VIM, PAMR1, CLEC2D, GLB1L3, COL5A1, BMP2, PITX1, MRGPRF, ZDHHC22, RAB17, SMYD2, SNX10, MYOF, FEZF1, LOXL3, LAYN, SEC14L4, WDR72, FZD8, CERT1, COL3A1, SPP1, AKAP7, MPP1, HAND1, GAD1, ACTA1, SDHAF4, ACTG2, SLC16A5, SELENOV, TM4SF1, TTYH1, CLDND2, MAFB, RUMY4, NRP1, DCN, CYP2F1, RDM1, ANXA1, FGF13, CACNB3, SPRY4, RPRM, ACTA2, NFE2L3, WLS, DUSP6, MYL5, LUM, MYL11, HRC, PDGFA, VCX, PLCL2, SYT7, ZNF311, AFP, CD79B, PRODH, TPM1, BMP4, LMO1, COL6A1, C22orf15, RIPOR2, ARL17A, RFESD, FLRT3, RHBDL3, EFHC2, P3H2, CST3, TNFRSF11B, IGFBP5, CD44, TGFBI, LHPP, IFI6, NR2F2, NTS, ZNF560, CIDEB, ACKR3, IGFBP7, ACOX2, PVALB, HES6, RGS4, EDN1, ZNF248, IRX3, AIF1, MBP, JAKMIP2, TFAP2A, PCDH7, ABHD12B, NHLH2, C1QTNF1, PRDM14, SLC8A2, EPHA4, ASGR1, MT2A, PKD1L2, PDE4B, CORO2A, GSTO2, ZNF439, FAM162A, SLC6A15, LAMC3, GABRP, ACTC1, EOMES, LRRC17, LEF1, LRRN3, LMO3, CD151, CAT, F12, SOX21, COL7A1, CYP26A1, JADE2, ACP2, GARIN1B, ZFP36L2, PDGFRA, CRYGD, TMEM170B, CYTL1, MEIOB, LIMCH1, PLAT, CD19, DHDH, APLNR, DRD4, SP5, ALPK2, TTC32, DLX5, SYNE4, MNS1, RBM46, PMAIP1, GREM1, ZNF503, ID1, SMPDL3B, CYTH2, ZNF559, IDO1, SPTSSB, SLITRK5, CLCNKA, ETV5, LOX, COL8A1, TSPYL5, ALG1, PCDH18, HESX1, CTSA, TP53RK, MFNG, LGI1, DLK1, OTX2, PAPPA, FEZ1, DRAXIN, FRZB, IGSF21, COL1A1, ISL1, FJX1, AKR1C3, CABP7, IRX2, TRPM4, MAP1B, SDR42E1, ASS1, COL1A2, VCX3A, FST, WDR86, SLC39A4, FGD5, HOXC6, IGDCC3, TUBB3, BCHE, OVGP1, FOXJ1, BIK, PKIB, SIX6, TAGLN, COL6A2, POLR3G, PKDCC, SERPINB9, DKK1, FASTK, C19orf33, CDH6, GLIPR1, ECHDC3, VCX3B, HCFC1R1, DTNA, TMEM132B, ARID5B, EML1, IGFBP3

Column: 42003_2025_7658_MOESM4_ESM.xlsx-T_PSCs_vs_UD_PSCs-Symbol
Genes (268): PKDCC, ACTA1, SNAI2, CLDND2, GLB1L3, CAV2, CD19, CERT1, DHRS3, COL3A1, HRC, SLC16A5, DRD4, RDM1, BMP4, DLX5, VCX, MEIS2, BEX5, CITED2, JAKMIP2, DEGS1, JADE2, LEF1, TFPI, ACKR3, CNN1, MAP1B, FLRT3, VCX3A, LEMD1, NPPB, COL8A1, EFHC2, PHACTR2, FGD5, MT2A, EMP1, GARIN1B, HSPA12B, COL1A2, ABHD12B, LMO3, WDR86, CALML4, TMEM266, TXNIP, CDH6, LRRN3, AHNAK, ZNF503, PCDH18, LOX, COL11A1, EMX1, COL6A1, AKR1C3, TP53RK, OVGP1, LUC7L3, CAV1, HACD1, F12, ZDHHC22, LPAR1, MGMT, TNFAIP6, FZD8, FEZF1, CXCL5, ARID5B, ARK2C, ACYP1, PAPPA, CTHRC1, IGSF21, APLNR, MBP, ISL1, SOX21, COL6A2, HAND1, PRSS23, NRP1, CST1, GSTO2, TNFRSF19, ANXA1, LMCD1, DLK1, ANXA2, PKIB, PDLIM3, SELENOV, SNORC, CA2, TGM2, DUSP6, PALLD, FEZ1, MNS1, GREM1, MATR3, ZFP36L2, CD44, GCK, CACNG6, SYNE4, VWC2, IRX2, COL6A3, LRRC17, PVALB, ETV5, BIK, FABP6, COCH, ACTA2, COL5A1, CST3, TMEM132B, MYL11, COL1A1, SMYD2, ANKDD1A, CYP26A1, BMP2, OPTN, NTS, NBL1, ANKRD1, SERPINE1, AFP, CACNB3, ZIC3, HES6, HLA-DMB, DPM3, TAGLN, GAP43, EPB41L5, ID1, RPRM, SPRY4, POLR3G, MEIOB, CSTF3, NR2F2, TMEM64, BCHE, HMX2, NECAB1, RGS4, RUMY4, PLCL2, PLA2G3, MRGPRF, NECTIN3, EML1, MAFB, VGLL3, SCGB3A2, FGFR3, FJX1, FOXJ1, TM4SF1, LHPP, IGFBP7, GCNT1, C22orf15, MYL9, ACTG2, DCN, PDE4B, APOA2, SERPINB9, PCDH7, MMP24, PLAT, STARD8, ENPP2, PITX1, ASGR1, AIF1, IGFBP5, RAB17, POU3F1, LUM, AHSP, GAD1, FLNC, ACSM3, CDK6, MACROD1, PAMR1, ACSS2, RIMKLB, LMO1, SDHAF4, APOBEC3B, ALPK2, VAT1L, DKK1, ATP1A2, THBS1, ACOX2, PLA2G4C, KCNN2, IL32, TTC32, ZDHHC19, ODAD3, RFESD, HAPLN1, EOMES, WNT5A, MT1E, WLS, EPHA4, TFAP2A, NETO2, EDN1, VIM, C1QTNF1, PRDM14, CLEC2D, PLAAT3, IFI6, VGF, COL12A1, IGDCC3, MYOF, VCX3B, OTX2, PDGFRA, IGFBP3, TNC, LGI1, SALL3, FRAT2, TMEM170B, MFNG, LIMCH1, COL7A1, SPACA6, LRRC61, ASS1, TRPM4, DTNA, P3H2, CH25H, MSX1, ACTC1, LAYN, FRZB, SP5, HBQ1, CD79B, CNFN, SIX6, IRX5, PRODH, EPAS1, GLIPR1, HOXC6, FST, IRX3, GRPR
